Paper: PMC10667441
Source: Rummagene, which extracts columns of genes from supplementary tables. Genes are given as human symbols even where the study used another organism, and not in the table's order.

Column: Table_4.xlsx-Sheet_1-genes
Caption: database, available at https://www.immport.org/ (14). Details of the immune-related genes (IRGs) are displayed in **Supplementary Table 4**  Click here for additional data file
Genes (1375): A2M ABCC4 ACKR1 ACKR2 ACKR3 ACKR4 ACO1 ACTA1 ACTG1 ACVR1B ACVR1C ACVR2A ACVR2B ACVRL1 ADA2 ADAR ADCYAP1R1 ADIPOQ ADIPOR1 ADIPOR2 ADM ADM2 ADRB1 ADRB2 ADRM1 AEN AGER AGRP AGT AGTR1 AGTR2 AHNAK AIMP1 AKT1 AKT2 AKT3 ALB AMBN AMELX AMH AMHR2 ANGPT1 ANGPT4 ANGPTL1 ANGPTL2 ANGPTL3 ANGPTL4 ANGPTL5 ANGPTL6 ANGPTL7 ANOS1 ANXA6 AP3B1 APLN APLNR APOBEC3A APOBEC3C APOBEC3F APOBEC3G APOBEC3H APOD APOH APOM AQP9 AR ARAF AREG ARG2 ARRB1 ARTN AVP AVPR1A AVPR1B AVPR2 AZGP1 AZU1 B2M BACH2 BCL10 BCL3 BDNF BECN1 BID BIRC5 BLNK BMP1 BMP10 BMP15 BMP2 BMP3 BMP4 BMP5 BMP6 BMP7 BMP8A BMP8B BMPR1A BMPR1B BMPR2 BPHL BPI BPIFA1 BPIFA2 BPIFA3 BPIFB1 BPIFB2 BPIFB3 BPIFB4 BPIFB6 BPIFC BRAF BRD8 BST2 BTC BTK C3 C3AR1 C5 C5AR1 C5AR2 C8G CACYBP CALCA CALCB CALCR CALCRL CALR CAMP CANX CARD11 CASP3 CAT CBL CBLB CBLC CCK CCL1 CCL11 CCL13 CCL14 CCL15 CCL16 CCL17 CCL18 CCL19 CCL2 CCL20 CCL21 CCL22 CCL23 CCL24 CCL25 CCL26 CCL27 CCL28 CCL3 CCL3L1 CCL3L3 CCL4 CCL4L1 CCL4L2 CCL5 CCL7 CCL8 CCN1 CCN2 CCN3 CCR1 CCR10 CCR3 CCR4 CCR5 CCR6 CCR7 CCR8 CCR9 CCRL2 CD14 CD19 CD1A CD1B CD1C CD1D CD1E CD209 CD22 CD244 CD247 CD28 CD320 CD3D CD3E CD3G CD4 CD40 CD40LG CD48 CD70 CD72 CD74 CD79A CD79B CD81 CD86 CD8A CD8B CDC42 CDH1 CDK4 CDNF CELA1 CER1 CETP CGA CGB1 CGB2 CGB3 CGB5 CGB7 CGB8 CHGA CHGB CHIT1 CHP1 CHP2 CHUK CIITA CKLF CLCF1 CLDN4 CLEC11A CLEC4M CMA1 CMKLR1 CMTM1 CMTM2 CMTM3 CMTM4 CMTM5 CMTM6 CMTM7 CMTM8 CNTF CNTFR COLEC10 COLEC12 CORT CR2 CRABP1 CRABP2 CREB1 CRH CRHR1 CRHR2 CRIM1 CRIPTO CRIPTO3 CRLF1 CRLF2 CRLF3 CRP CSF1 CSF1R CSF2 CSF2RA CSF2RB CSF3 CSF3R CSH1 CSH2 CSHL1 CSK CSPG5 CSRP1 CST4 CTF1 CTLA4 CTSB CTSE CTSG CTSL CTSS CX3CL1 CX3CR1 CXCL1 CXCL10 CXCL11 CXCL12 CXCL13 CXCL14 CXCL16 CXCL17 CXCL2 CXCL3 CXCL5 CXCL6 CXCL8 CXCL9 CXCR1 CXCR2 CXCR3 CXCR4 CXCR5 CXCR6 CYBB CYLD CYSLTR1 CYSLTR2 DAXX DCD DCK DDX17 DEFA1 DEFA1B DEFA3 DEFA4 DEFA5 DEFA6 DEFB1 DEFB103A DEFB103B DEFB104A DEFB104B DEFB105A DEFB105B DEFB106A DEFB106B DEFB107A DEFB107B DEFB108B DEFB110 DEFB112 DEFB113 DEFB114 DEFB115 DEFB116 DEFB118 DEFB119 DEFB121 DEFB123 DEFB124 DEFB125 DEFB126 DEFB127 DEFB128 DEFB129 DEFB130A DEFB130B DEFB131A DEFB131B DEFB132 DEFB134 DEFB135 DEFB136 DEFB4A DEFB4B DES DHX58 DKK1 DLL4 DMBT1 DUOX1 DUOX2 EBI3 ECD ECPAS EDN1 EDN2 EDN3 EDNRA EDNRB EED EGF EGFR EIF2AK2 ELANE ELAVL1 ELN ENDOU ENG EPGN EPO EPOR EPPIN ERAP1 ERAP2 EREG ESM1 ESR1 ESR2 ESRRA ESRRB ESRRG F2R F2RL1 FABP12 FABP2 FABP3 FABP4 FABP5 FABP6 FABP7 FABP9 FAM3B FAM3C FAM3D FAS FASLG FCER1G FCGR2B FCGR3A FCGR3B FCGRT FCN2 FGA FGF1 FGF10 FGF11 FGF12 FGF13 FGF14 FGF16 FGF17 FGF18 FGF19 FGF2 FGF20 FGF21 FGF22 FGF23 FGF3 FGF4 FGF5 FGF6 FGF7 FGF8 FGF9 FGFR1 FGFR2 FGFR3 FGFR4 FGFRL1 FGR FIGNL2 FLT1 FLT3 FLT3LG FLT4 FOS FPR1 FPR2 FSHB FSHR FURIN FYN GAL GALP GALR2 GALR3 GAST GBP2 GCG GCGR GDF1 GDF10 GDF11 GDF15 GDF2 GDF3 GDF5 GDF6 GDF7 GDF9 GDNF GFAP GH1 GH2 GHR GHRH GHRHR GHRL GHSR GIP GIPR GKN1 GLP1R GLP2R GMFB GMFG GNAI1 GNLY GNRH1 GNRH2 GNRHR GPER1 GPHA2 GPHB5 GPI GPR17 GPR32 GPR33 GRAP2 GRB2 GREM1 GREM2 GRK2 GRN GRP GSK3B GUCA2A GZMB HAMP HBEGF HCK HCST HDAC1 HDGF HDGFL3 HFE HGF HJV HLA-A HLA-B HLA-C HLA-DMA HLA-DMB HLA-DOA HLA-DOB HLA-DPA1 HLA-DPB1 HLA-DQA1 HLA-DQA2 HLA-DQB1 HLA-DRA HLA-DRB1 HLA-DRB3 HLA-DRB4 HLA-DRB5 HLA-E HLA-F HLA-G HMGB1 HMOX1 HNF4A HNF4G HRAS HRG HSP90AA1 HSP90AB1 HSPA1A HSPA1B HSPA1L HSPA2 HSPA4 HSPA5 HSPA6 HSPA8 HTN1 HTN3 HTR1A HTR3A HTR3B HTR3C HTR3D HTR3E IAPP ICAM1 ICAM2 ICOS IDO1 IFI30 IFIH1 IFITM1 IFNA1 IFNA10 IFNA13 IFNA14 IFNA16 IFNA17 IFNA2 IFNA21 IFNA4 IFNA5 IFNA6 IFNA7 IFNA8 IFNAR1 IFNAR2 IFNB1 IFNE IFNG IFNGR1 IFNGR2 IFNK IFNL1 IFNL2 IFNL3 IFNLR1 IFNW1 IGF1 IGF1R IGF2 IGF2R IGH IGK IGL IKBKB IKBKE IKBKG IL10 IL10RA IL10RB IL11 IL11RA IL12A IL12B IL12RB1 IL12RB2 IL13 IL13RA1 IL13RA2 IL15 IL15RA IL16 IL17A IL17B IL17C IL17D IL17F IL17RA IL17RB IL17RC IL17RD IL17RE IL18 IL18R1 IL18RAP IL19 IL1A IL1B IL1R1 IL1R2 IL1RAP IL1RN IL2 IL20 IL20RA IL20RB IL21 IL21R IL22 IL22RA1 IL22RA2 IL23A IL23R IL24 IL25 IL26 IL27 IL27RA IL2RA IL2RB IL2RG IL3 IL31 IL31RA IL32 IL33 IL33R IL34 IL36A IL36B IL36G IL36R IL36RN IL37 IL38 IL3RA IL4 IL4R IL5 IL5RA IL6 IL6R IL6ST IL7 IL7R IL9 IL9R ILK INHA INHBA INHBB INHBC INHBE INPP5D INS INS-IGF2 INSL3 INSL4 INSL5 INSL6 INSR IREB2 IRF1 IRF3 IRF5 IRF7 IRF9 ISG15 ISG20 ISG20L2 ITGAL ITGAV ITGB2 ITK JAG1 JAG2 JAK1 JAK2 JUN JUND KCNH2 KDR KIR2DL1 KIR2DL2 KIR2DL3 KIR2DL4 KIR2DL5A KIR2DS1 KIR2DS3 KIR2DS4 KIR2DS5 KIR3DL1 KIR3DL2 KIR3DL3 KITLG KL KLKB1 KLRC1 KLRC2 KLRC3 KLRC4 KLRD1 KLRK1 KNG1 KRAS LACRT LALBA LANCL1 LAT LBP LCK LCN1 LCN10 LCN12 LCN15 LCN2 LCN6 LCN8 LCN9 LCNL1 LCP2 LEAP2 LECT2 LEFTY1 LEFTY2 LEP LEPR LGMN LGR4 LGR5 LGR6 LHB LHCGR LIF LIFR LILRB3 LIMS1 LMBR1 LMBR1L LOC102723407 LOC102724971 LPA LRP1 LRSAM1 LTA LTB LTB4R LTB4R2 LTBP1 LTBP2 LTBP3 LTBP4 LTBR LTF LYN LYZ MALT1 MANF MAP2K1 MAP2K2 MAP3K14 MAP3K8 MAPK1 MAPK14 MAPK3 MAPK8 MAPT MARCO MASP1 MASP2 MAVS MBL2 MC1R MC2R MC3R MC4R MCHR1 MCHR2 MDK MET MIA MICA MICB MIF MLN MLNR MMP12 MMP9 MPL MPO MR1 MSR1 MSTN MTNR1A MTNR1B MUC4 MUC5AC MX1 MX2 MYDGF NAMPT NCK1 NCK2 NCOR2 NCR1 NCR2 NCR3 NDP NDRG1 NEDD4 NENF NEO1 NFAT5 NFATC1 NFATC2 NFATC3 NFATC4 NFKB1 NFKBIA NFKBIB NFKBIE NFKBIZ NFYA NFYB NFYC NGF NGFR NLRX1 NMB NMBR NOD1 NOD2 NODAL NOS1 NOS2 NOX1 NOX3 NOX4 NOX5 NPFF NPPA NPPB NPPC NPR1 NPR3 NPY NR0B1 NR0B2 NR1D1 NR1D2 NR1H2 NR1H3 NR1H4 NR1I2 NR1I3 NR2C1 NR2C2 NR2E1 NR2E3 NR2F1 NR2F2 NR2F6 NR3C1 NR3C2 NR4A1 NR4A2 NR4A3 NR5A1 NR5A2 NR6A1 NRAS NRG1 NRG2 NRG3 NRG4 NRP1 NRP2 NRTN NTF3 NTF4 NTS NUDT6 OAS1 OASL OBP2A OBP2B OGFR OGN OLR1 OPRD1 OPRK1 OPRL1 OPRM1 ORM1 ORM2 OSGIN1 OSM OSMR OSTN OXT OXTR PAEP PAK1 PAK2 PAK3 PAK4 PAK5 PAK6 PCSK1 PCSK2 PDCD1 PDF PDGFA PDGFB PDGFC PDGFD PDGFRA PDGFRB PDGFRL PDIA2 PDIA3 PDK1 PDYN PENK PF4 PF4V1 PGC PGF PGLYRP1 PGLYRP2 PGLYRP3 PGLYRP4 PGR PGRMC2 PI15 PI3 PIK3CA PIK3CB PIK3CD PIK3CG PIK3R1 PIK3R2 PIK3R3 PIK3R5 PLA2G2A PLAAT4 PLAU PLAUR PLCG1 PLCG2 PLSCR1 PLTP PLXNA1 PLXNA2 PLXNA3 PLXNA4 PLXNB1 PLXNB2 PLXNB3 PLXNC1 PLXND1 PMCH PML PMP2 PNOC POMC PPARA PPARD PPARG PPBP PPIA PPP3CA PPP3CB PPP3CC PPP3R1 PPP3R2 PPP4C PPY PRDX1 PRDX2 PRF1 PRKCA PRKCB PRKCG PRKCQ PRL PRLH PRLHR PRLR PROC PROCR PROK1 PROK2 PRTN3 PSMB8 PSMC1 PSMC2 PSMC3 PSMC4 PSMC5 PSMC6 PSMD1 PSMD10 PSMD11 PSMD13 PSMD14 PSMD2 PSMD3 PSMD4 PSMD5 PSMD6 PSMD7 PSMD8 PSME1 PSME2 PSME3 PSPN PTAFR PTGDR PTGDR2 PTGDS PTGER1 PTGER2 PTGER3 PTGER4 PTGFR PTGS2 PTH PTH1R PTH2 PTH2R PTHLH PTK2 PTK2B PTN PTPN11 PTPN6 PTPRC PTX3 PYY QRFP R3HDML RABEP1 RABEP2 RAC1 RAC2 RAC3 RAET1E RAET1G RAET1L RAF1 RARA RARB RARG RASGRP1 RASGRP3 RBP1 RBP2 RBP4 RBP5 RBP7 REG1A REG3G RELA RELB RETN RETNLB RFX5 RFXANK RFXAP RHOA RIGI RLN1 RLN2 RLN3 RNASE2 RNASE3 RNASE7 RNASEL ROBO1 ROBO2 ROBO3 RORA RORB RORC RSAD2 RXFP1 RXFP2 RXFP3 RXRA RXRB RXRG S100A1 S100A10 S100A11 S100A12 S100A13 S100A14 S100A16 S100A2 S100A3 S100A5 S100A6 S100A7 S100A7A S100A8 S100A9 S100B S100G S100P S100Z S1PR1 S1PR2 SAA1 SAA2 SBDS SCG2 SCGB3A1 SCT SCTR SDC1 SDC2 SDC3 SDC4 SECTM1 SEM1 SEMA3A SEMA3B SEMA3C SEMA3D SEMA3E SEMA3F SEMA3G SEMA4A SEMA4B SEMA4C SEMA4D SEMA4F SEMA4G SEMA5A SEMA5B SEMA6A SEMA6B SEMA6C SEMA6D SEMA7A SEMG1 SEMG2 SEPTIN7 SERPINA3 SERPIND1 SFTPA1 SFTPA2 SFTPD SH2D1A SH2D1B SH3BP2 SHC1 SHC2 SHC3 SHC4 SKIC2 SLC10A2 SLC11A1 SLC22A17 SLC29A3 SLC40A1 SLIT1 SLIT2 SLPI SLURP1 SOCS1 SOCS3 SOD1 SORT1 SOS1 SOS2 SP1 SPAG11A SPAG11B SPINK5 SPP1 SRC SST SSTR1 SSTR2 SSTR5 STAB2 STAT1 STAT3 STC1 STC2 STING1 SYK SYTL1 TAC1 TACR1 TAFA1 TAFA2 TAFA3 TAFA4 TAFA5 TANK TAP1 TAP2 TAPBP TAPBPL TBK1 TCF7L2 TCHHL1 TEC TEK TFR2 TFRC TG TGFA TGFB1 TGFB2 TGFB3 TGFBR1 TGFBR2 TGFBR3 THBS1 THPO THRA THRB TIE1 TINAGL1 TK2 TKFC TLR1 TLR2 TLR3 TLR4 TLR7 TLR8 TMPRSS6 TMSB10 TMSB15A TMSB15B TMSB4X TMSB4Y TNC TNF TNFAIP3 TNFRSF10A TNFRSF10B TNFRSF10C TNFRSF10D TNFRSF11A TNFRSF11B TNFRSF12A TNFRSF13B TNFRSF13C TNFRSF14 TNFRSF17 TNFRSF18 TNFRSF19 TNFRSF1A TNFRSF1B TNFRSF21 TNFRSF25 TNFRSF4 TNFRSF6B TNFRSF8 TNFRSF9 TNFSF10 TNFSF11 TNFSF12 TNFSF13 TNFSF13B TNFSF14 TNFSF15 TNFSF18 TNFSF4 TNFSF8 TNFSF9 TOR2A TPM2 TPT1 TRAF3 TRH TRHR TRIM22 TRIM27 TRIM5 TRPC4AP TSHB TSHR TSLP TUBB3 TXK TXLNA TYK2 TYMP TYROBP UBR1 UBXN1 UCN UCN2 UCN3 ULBP1 ULBP2 ULBP3 UMODL1 UNC93B1 UTS2 UTS2B VAV1 VAV2 VAV3 VCAM1 VDR VEGFA VEGFB VEGFC VEGFD VGF VIM VIP VIPR1 VIPR2 VTN WFDC2 WFIKKN1 WNT5A XCL1 XCL2 XCR1 ZAP70 ZC3HAV1 ZC3HAV1L ZYX

Column: Table_6.xlsx-Sheet1-APOBEC3C
Caption: (Sangon, Zhengzhou, China). And, the primer sequences in this study were showed in the **Supplementary Table 6**  Click here for additional data file
Genes (7): ATP13A2 HGF IL2RA MSMO1 PLA2G4A SMPDL3B TNFSF15

Column: Table_3.xlsx-Sheet_1-genes
Caption: set of 1,996 LMRGs. For detailed information regarding the LMRG sets, please refer to **Supplementary Table 3**  Click here for additional data file
Genes (1944): A2M A3GALT2 A4GALT AADAC AANAT ABCA1 ABCA10 ABCA12 ABCA13 ABCA2 ABCA3 ABCA4 ABCA5 ABCA6 ABCA7 ABCA8 ABCA9 ABCB1 ABCB11 ABCB4 ABCC1 ABCC10 ABCC11 ABCC2 ABCC3 ABCC4 ABCC8 ABCD1 ABCD2 ABCD3 ABCD4 ABCG1 ABCG2 ABCG4 ABCG5 ABCG8 ABHD10 ABHD12 ABHD12B ABHD13 ABHD16A ABHD16B ABHD17A ABHD17B ABHD17C ABHD2 ABHD3 ABHD4 ABHD5 ABHD6 ABHD8 ABL1 ABL2 ABO ACACA ACACB ACADL ACADM ACADVL ACAT2 ACE ACER1 ACER2 ACER3 ACOD1 ACOX1 ACOX2 ACOX3 ACOXL ACP5 ACP6 ACR ACSBG1 ACSL1 ACSL3 ACSL5 ACSM1 ACSM2A ACSM3 ACSS2 ACTA1 ACTG1 ACVR1 ACVR1C ADAM15 ADAM17 ADAM9 ADAMTS13 ADCK1 ADCY1 ADCY2 ADCY3 ADCY5 ADCY6 ADCY8 ADCYAP1R1 ADGRF5 ADH4 ADH5 ADIPOQ ADM ADNP2 ADORA1 ADTRP AGK AGL AGMO AGPAT1 AGPAT2 AGPAT3 AGPAT4 AGPAT5 AGPS AGT AGTR1 AHR AHRR AICDA AIF1 AIFM1 AJUBA AKAP12 AKAP8 AKIRIN2 AKR1C1 AKR1C2 AKR1C3 AKR1C4 AKT1 AKT2 ALAD ALAS1 ALCAM ALDH1A2 ALDH3B1 ALDH3B2 ALDOC ALKBH7 ALOX12B ALOX15 ALOX15B ALOXE3 ALPL ANG ANGPTL3 ANGPTL4 ANGPTL8 ANKRD1 ANO3 ANO4 ANO6 ANO7 ANO9 ANTXR2 ANXA1 ANXA13 ANXA2 ANXA3 ANXA5 ANXA6 APOA1 APOA2 APOA4 APOA5 APOB APOBEC1 APOBR APOC1 APOC2 APOC3 APOC4 APOD APOE APOF APOH APOL1 APOL2 APOL3 APOL4 APOL5 APOL6 APOLD1 APOM APOO AQP1 AQP3 AQP4 AQP9 AR AREG ARG1 ARID1A ARID5A ARL8B ARNT ARNT2 ARPC1B ARV1 ASAH1 ASAH2 ASAH2B ASCL1 ASS1 ASXL1 ATF3 ATF5 ATG10 ATG101 ATG12 ATG13 ATG14 ATG16L1 ATG16L2 ATG2A ATG2B ATG5 ATG7 ATG9A ATG9B ATM ATP10A ATP10B ATP10D ATP11A ATP11B ATP11C ATP13A2 ATP1A1 ATP1A2 ATP1A3 ATP2B1 ATP4B ATP5F1A ATP8A1 ATP8A2 ATP8B1 ATP8B2 ATP8B3 ATP8B4 ATP9A ATP9B ATXN2 AUP1 AVIL AVP AVPR1A AVPR1B AWAT2 AXL B3GALNT1 B3GALT1 B3GALT2 B3GALT4 B3GNT5 B4GALNT1 B4GALNT2 B4GALT3 B4GALT4 B4GALT5 B4GALT6 BAD BAX BCHE BCKDHB BCL10 BCL2 BCL2L11 BCL2L2 BCR BDKRB1 BDKRB2 BECN1 BGLAP BLOC1S6 BMAL1 BMP4 BMP6 BMP7 BMX BPI BPNT1 BPNT2 BRCA1 BRINP1 BRINP2 BRINP3 BSCL2 C1QTNF1 C1QTNF3 C2 C2CD2L C3 CA9 CACTIN CALCOCO1 CALCR CALM3 CALR CAMP CAPN2 CARD16 CARD8 CARM1 CASP1 CASP3 CASP8 CASP9 CASR CAT CAV1 CAV3 CBL CBS CBX3 CCDC62 CCL2 CCL3 CCL5 CCN1 CCN2 CCNA2 CCNC CCND1 CCR5 CCR7 CD14 CD180 CD24 CD274 CD36 CD38 CD55 CD6 CD68 CD80 CD81 CD86 CD9 CD96 CDC50A CDC50B CDC73 CDIPT CDK19 CDK4 CDK8 CDKN1B CDKN2D CDO1 CDS1 CDS2 CEACAM1 CEBPA CEBPB CEBPE CEL CEPT1 CERK CERKL CERS1 CERS2 CERS3 CERS4 CERS5 CERS6 CERT1 CES1 CETP CFHR4 CFLAR CFTR CHAT CHD9 CHKA CHKB CHMP5 CHP1 CHPT1 CHRM5 CIDEA CIDEC CISH CITED1 CLDN1 CLDN4 CLIP3 CLN3 CLN6 CLN8 CLOCK CLU CMPK2 CNBP CNEP1R1 CNGA3 CNOT1 CNOT2 CNOT9 CNP CNR1 CNR2 COL1A1 COMMD9 CPEB2 CPN1 CPS1 CPT1A CPT1B CPT2 CPTP CRABP1 CRABP2 CREB1 CREBBP CRH CRHBP CRHR1 CRLS1 CROT CRP CRY1 CRY2 CRYAB CSF1R CSF2 CSF2RB CSF3 CSN1S1 CSNK1G2 CST11 CTDNEP1 CTNNB1 CTR9 CTSD CTSG CTSH CWH43 CX3CL1 CX3CR1 CXCL1 CXCL10 CXCL11 CXCL13 CXCL16 CXCL2 CXCL3 CXCL5 CXCL6 CXCL8 CXCL9 CYBA CYBB CYP19A1 CYP1A1 CYP1B1 CYP24A1 CYP26A1 CYP26B1 CYP27B1 CYP2E1 CYP2W1 CYP39A1 CYP4A11 CYP4F2 CYP4F22 CYP51A1 CYP7A1 CYP7B1 CYP8B1 DAB2 DAB2IP DAG1 DAGLA DAGLB DAXX DBI DDHD2 DDIT4 DDRGK1 DDX17 DDX3X DDX5 DDX54 DEFA1 DEFA1B DEFA3 DEFA4 DEFA5 DEFA6 DEFB104A DEFB104B DEFB114 DEGS1 DEGS2 DENND5B DGAT1 DGAT2 DGAT2L6 DGKA DGKB DGKD DGKE DGKG DGKH DGKI DGKK DGKQ DGKZ DHCR24 DHCR7 DHDDS DHH DHRS7B DIO2 DISP3 DKK1 DNAAF2 DNAAF4 DNAJC19 DNMT3A DOLK DOLPP1 DPM1 DPM2 DPM3 DRD2 DRD3 DRD4 DSG1 DUSP10 DYNAP E2F1 EBP ECH1 EDN1 EDNRB EEPD1 EFNA5 EFNB2 EFR3A EFR3B EGF EGFR EGLN2 EHD1 EIF4E ELANE ELK1 ELOVL1 ELOVL2 ELOVL3 ELOVL4 ELOVL5 ELOVL6 ELOVL7 ENDOG ENG ENO2 ENPP1 ENPP2 ENPP6 ENPP7 EP300 EPHA3 EPHB2 EPHX2 EPO EPRS1 ERBIN ERFE ERLIN1 ERLIN2 ERRFI1 ESR1 ESR2 ESRRA ESRRB ESRRG ESYT1 ESYT2 ESYT3 ETHE1 ETNK1 ETNK2 EZH2 F2R F7 FA2H FAAH FABP1 FABP12 FABP2 FABP3 FABP4 FABP5 FABP6 FABP7 FABP9 FADS1 FADS2 FADS3 FAM107A FAM120B FAR1 FASLG FASN FBXO32 FBXO6 FBXW7 FDFT1 FDPS FDX1 FER FES FFAR1 FFAR2 FFAR3 FGF1 FGF10 FGF19 FGF2 FGF21 FGF23 FGFR2 FGFR4 FHL2 FIBIN FIG4 FIS1 FITM1 FITM2 FKBP4 FLT3 FMO1 FMO5 FOS FOSB FOSL1 FOXA1 FOXH1 FOXO1 FOXO3 FOXP1 FOXP3 FTO FUCA1 FUNDC2 FURIN FUT2 FUT3 FUT5 FUT6 FUT7 FUT9 FZD10 FZD4 FZD7 G0S2 G6PC1 GABRB1 GAL GAL3ST1 GAL3ST2 GAL3ST3 GAL3ST4 GALC GALR1 GALR2 GATA1 GATA2 GATA4 GATA6 GBA1 GBA2 GBA3 GBGT1 GCH1 GCKR GDAP1 GDAP2 GDE1 GDF9 GDPD1 GDPD3 GFER GFI1 GGPS1 GH1 GHR GHRHR GHRL GHSR GIP GIPR GIT1 GJB2 GJB3 GJB6 GK GK2 GK5 GLA GLB1 GLDC GLIPR1 GLT6D1 GLTP GLTPD2 GLUL GM2A GNAI1 GNB3 GNPAT GNRH1 GOLGA7 GOLGA7B GOT1 GOT2 GPAA1 GPAM GPAT2 GPAT3 GPAT4 GPBAR1 GPCPD1 GPD1 GPER1 GPI GPIHBP1 GPLD1 GPR83 GPS2 GPX1 GPX3 GPX4 GPX8 GRAMD1A GRAMD1B GRAMD1C GRHL1 GSK3B GSTM2 GSTP1 GULP1 GUSB H2AZ1 HACD1 HACD2 HACD3 HACD4 HADHA HAMP HAND2 HAVCR2 HCK HDAC1 HDAC2 HDAC3 HDAC6 HDAC9 HDHD5 HDLBP HELZ2 HES1 HEXA HEXB HEYL HHAT HHATL HILPDA HMGB1 HMGB2 HMGCR HMGCS1 HMGCS2 HNF4A HNRNPA0 HNRNPD HNRNPU HOXA10 HOXA11 HOXA13 HOXA2 HOXB13 HOXD13 HPGD HPS6 HSD11B2 HSD17B13 HSD17B2 HSD17B7 HSD3B1 HSD3B2 HSF1 HSPA1A HSPA1B HSPA8 HTR1B HTR2A HTR2B HTR2C HTR5A HTRA2 HYCC1 HYCC2 ID3 IDH1 IDI1 IDI2 IDO1 IFNAR1 IGF1R IGF2R IGFBP2 IGFBP7 IHH IKBKE IL10 IL10RA IL12A IL12B IL12RB2 IL13 IL15 IL18 IL18BP IL1A IL1B IL1RN IL22 IL23R IL24 IL36A IL36B IL36G IL36RN IL37 IL38 IL6 ILDR1 IMPA1 IMPA2 INHBA INHBB INPP1 INPP4A INPP4B INPP5A INPP5B INPP5D INPP5E INPP5F INPP5J INPP5K INPPL1 INS INSIG1 INSIG2 IP6K1 IP6K2 IP6K3 IPMK IRAK1 IRAK2 IRAK3 IRF3 IRF8 IRGM IRS1 IRS2 ISL1 ISYNA1 ITGA2 ITGAV ITGB3 ITGB6 ITGB8 ITPKA ITPKB ITPKC JAG1 JAK2 JMJD7-PLA2G4B JUND KANK2 KAT5 KCNJ8 KCNK4 KCNMB1 KCNN4 KCNQ1 KDM1A KDM3A KDM4C KDM5B KDM5D KDSR KIF18A KIT KL KLF4 KLF9 KLRC4-KLRK1 KLRK1 KMO KMT2D LACRT LAMTOR1 LANCL2 LARGE1 LATS1 LBH LBP LBR LCAT LCLAT1 LCOR LDAF1 LDAH LDLR LDLRAP1 LDOC1 LEP LGALS13 LGALS3 LGALS9 LGMN LIAS LILRA2 LILRB1 LILRB2 LIMA1 LIPC LIPE LIPF LIPG LIPH LIPI LITAF LMF1 LMO3 LOX LOXL1 LPA LPCAT1 LPCAT2 LPCAT3 LPCAT4 LPGAT1 LPIN1 LPIN2 LPIN3 LPL LRAT LRP1 LRP10 LRP5 LRP6 LRP8 LSS LTA LTF LTK LY86 LY96 LYN LYPLA1 LYPLA2 LYPLAL1 MAL2 MALL MALRD1 MALT1 MAOB MAP1B MAP2K3 MAP2K6 MAP4K1 MAP6D1 MAPK1 MAPK14 MAPK3 MAPK8 MAPKAPK2 MAPKAPK3 MBD2 MBD3 MBOAT1 MBOAT2 MBOAT4 MBOAT7 MBP MBTPS1 MBTPS2 MDK ME1 MECP2 MED1 MED10 MED11 MED12 MED13 MED13L MED14 MED15 MED16 MED17 MED18 MED19 MED20 MED21 MED22 MED23 MED24 MED25 MED26 MED27 MED28 MED29 MED30 MED31 MED4 MED6 MED7 MED8 MED9 MEF2C MEIOSIN MEST METTL21C MFSD2A MFSD2B MGARP MGLL MGST1 MGST2 MICB MIF MIMS2 MLC1 MLXIPL MMP15 MMP2 MN1 MOGAT1 MOGAT2 MOGAT3 MPO MPPE1 MRC1 MSMO1 MSN MSR1 MSTN MSX2 MT-ND3 MTAP MTCH2 MTDH MTF1 MTLN MTM1 MTMR1 MTMR10 MTMR11 MTMR12 MTMR14 MTMR2 MTMR3 MTMR4 MTMR6 MTMR7 MTMR8 MTMR9 MTTP MVD MVK MYC MYD88 MYLIP MYOD1 MYOG NAAA NAGA NAPEPLD NASP NAXE NCOA1 NCOA2 NCOA3 NCOA4 NCOA6 NCOR1 NCOR2 NDUFA13 NEDD4 NEFL NEU1 NEU2 NEU3 NEU4 NFIL3 NFKB1 NFKBIA NFKBIB NFKBIL1 NFYA NFYB NFYC NIBAN1 NKX2-2 NKX2-3 NKX3-1 NLRP3 NLRP7 NMB NME4 NMT1 NMT2 NMUR2 NOCT NOD2 NODAL NOS1 NOS2 NOS3 NOTCH1 NOTUM NPAS2 NPAS4 NPC1 NPC1L1 NPC2 NQO1 NR0B1 NR0B2 NR1D1 NR1D2 NR1H2 NR1H3 NR1H4 NR2C1 NR2E1 NR2E3 NR2F2 NR3C1 NR3C2 NR4A1 NR4A3 NR5A2 NRF1 NRIP1 NSDHL NSMAF NTRK3 NTSR1 NUGGC NUS1 OC90 OCRL OGG1 OLR1 OPRK1 OPRL1 OPRM1 OR10J5 OR51E2 ORMDL1 ORMDL2 ORMDL3 OSBP OSBP2 OSBPL10 OSBPL11 OSBPL1A OSBPL2 OSBPL3 OSBPL5 OSBPL6 OSBPL7 OSBPL8 OSBPL9 OSR1 OTUD5 OVCA2 OXT OXTR P2RX1 P2RX4 P2RX7 P3R3URF PABPN1 PADI2 PAF1 PAFAH1B1 PAFAH1B2 PAFAH1B3 PAFAH2 PAGR1 PAK1 PALM3 PAM PANK2 PAPPA PAQR7 PAQR8 PARK7 PARP1 PAX2 PCK1 PCK2 PCNA PCSK1 PCSK9 PCTP PCYT1A PCYT1B PCYT2 PDCD1LG2 PDCD4 PDCD7 PDE4B PDGFA PDGFB PDGFRB PDK3 PDK4 PDX1 PDZD8 PELI1 PEMT PENK PER1 PEX11A PF4 PF4V1 PFKFB1 PGAP1 PGAP2 PGAP3 PGAP4 PGP PGR PGRMC2 PGS1 PHB1 PHB2 PHEX PI4K2A PI4K2B PI4KA PI4KB PIAS2 PID1 PIGA PIGB PIGC PIGF PIGG PIGH PIGK PIGL PIGM PIGN PIGO PIGP PIGQ PIGS PIGT PIGU PIGV PIGW PIGX PIGY PIGZ PIK3C2A PIK3C2B PIK3C2G PIK3C3 PIK3CA PIK3CB PIK3CD PIK3CG PIK3R1 PIK3R2 PIK3R3 PIK3R4 PIK3R6 PIKFYVE PIM1 PIP4K2A PIP4K2B PIP4K2C PIP4P1 PIP4P2 PIP5K1A PIP5K1B PIP5K1C PIP5KL1 PISD PITPNA PITPNB PITPNC1 PITPNM1 PITPNM2 PITPNM3 PKN1 PLA1A PLA2G10 PLA2G12A PLA2G12B PLA2G15 PLA2G1B PLA2G2A PLA2G2C PLA2G2D PLA2G2E PLA2G2F PLA2G3 PLA2G4A PLA2G4B PLA2G4C PLA2G4D PLA2G4E PLA2G4F PLA2G5 PLA2G6 PLA2G7 PLA2R1 PLAA PLAAT1 PLAAT2 PLAAT3 PLAAT4 PLAAT5 PLAT PLAUR PLB1 PLBD1 PLBD2 PLCB1 PLCB2 PLCB3 PLCD1 PLCD4 PLCE1 PLCG1 PLCG2 PLCH2 PLD1 PLD2 PLEK PLEKHA3 PLEKHA8 PLIN2 PLIN3 PLIN5 PLPP1 PLPP2 PLPP3 PLPP4 PLPP5 PLPP6 PLPPR1 PLPPR2 PLPPR3 PLPPR4 PLPPR5 PLSCR1 PLSCR2 PLSCR3 PLSCR4 PLSCR5 PLTP PMEPA1 PMP2 PMVK PNLIP PNLIPRP2 PNPLA1 PNPLA2 PNPLA3 PNPLA4 PNPLA5 PNPLA6 PNPLA7 PNPLA8 PNRC1 POLD1 POMC PON1 POR PORCN POU4F1 POU4F2 PPARA PPARD PPARG PPARGC1A PPARGC1B PPBP PPM1A PPM1B PPM1L PPP1R9B PPP2CA PPP2R1A PPP5C PPT1 PRAP1 PRDX2 PRDX3 PRDX6 PRELID1 PRELID2 PRELID3A PRELID3B PRKAA1 PRKAA2 PRKCA PRKCD PRKCE PRKD1 PRKD2 PRKD3 PRKN PRMT2 PROCA1 PROM1 PROM2 PRPF8 PSAP PSAPL1 PSPH PTAFR PTCH1 PTDSS1 PTDSS2 PTEN PTGER1 PTGER2 PTGER4 PTGES PTGES3 PTGFR PTGIR PTGS2 PTH PTK2B PTK6 PTK7 PTPMT1 PTPN11 PTPN2 PTPN22 PTPRU PYCARD RAB38 RAB3GAP1 RAB3GAP2 RABL3 RALY RAMP3 RAN RARA RARG RB1CC1 RBBP7 RBFOX2 RBP1 RBP2 RBP4 RBP5 RBP7 RCN3 RELA RELCH REN REST RET RETN RFT1 RGL1 RGN RHOA RHOXF1 RIDA RIPK2 RNF14 RNF213 RNF6 ROCK2 RORA RORB RORC RPL27 RPS6KA3 RPS6KB1 RTN4 RUVBL2 RWDD1 RXRA RXRB RXRG S100A11 S100A14 S100A7 S100A8 S100A9 SACM1L SAFB SAFB2 SAMD1 SAMD8 SAR1B SASH1 SBNO2 SC5D SCAP SCARB1 SCARB2 SCCPDH SCD SCGB1A1 SCGB2A1 SCGB2A2 SCIMP SCP2 SCP2D1 SDC1 SEC14L2 SEC24A SEL1L SELE SELENOI SELENOK SELENOM SELENOS SELP SEMA3B SERAC1 SERINC1 SERINC2 SERINC3 SERINC4 SERINC5 SERPINA12 SERPINA5 SERPINE1 SERPINF1 SESN2 SETX SFRP1 SFTPA1 SFTPB SGK1 SGMS1 SGMS2 SGPL1 SGPP1 SGPP2 SH3YL1 SHH SHPK SIDT1 SIGIRR SIGMAR1 SIK1 SIN3A SIN3B SIRPA SIRT1 SIRT3 SKP2 SLA2 SLC10A1 SLC10A2 SLC10A3 SLC10A4 SLC10A5 SLC10A6 SLC10A7 SLC11A1 SLC22A24 SLC22A4 SLC22A9 SLC25A17 SLC25A20 SLC27A1 SLC27A2 SLC27A3 SLC27A4 SLC27A5 SLC27A6 SLC2A1 SLC34A1 SLC35C1 SLC44A1 SLC44A2 SLC44A3 SLC44A4 SLC44A5 SLC4A1 SLC51A SLC51B SLC5A8 SLC66A2 SLC6A1 SLC6A4 SLCO1A2 SLCO1B1 SLCO1B3 SLCO1C1 SLCO2A1 SLCO2B1 SLCO3A1 SLIT2 SLIT3 SLPI SMAD2 SMAD6 SMARCA4 SMARCD1 SMARCD3 SMG1 SMIM22 SMO SMPD1 SMPD2 SMPD3 SMPD4 SMPDL3A SMPDL3B SMYD3 SNAI2 SNCA SNW1 SOAT1 SOAT2 SOCS1 SOCS2 SOCS3 SOCS4 SOCS5 SOCS6 SOCS7 SOD1 SOD2 SORL1 SOX10 SOX30 SOX9 SP1 SPHK1 SPHK2 SPI1 SPNS1 SPNS2 SPNS3 SPON2 SPP1 SPRR2A SPTLC1 SPTLC2 SPTLC3 SPTSSA SPTSSB SPX SQLE SRARP SRC SRD5A1 SRD5A2 SRD5A3 SREBF1 SREBF2 SRR SST SSTR1 SSTR2 SSTR3 SSTR4 SSTR5 ST3GAL1 ST3GAL2 ST3GAL3 ST3GAL4 ST3GAL5 ST3GAL6 ST6GALNAC3 ST6GALNAC4 ST6GALNAC5 ST6GALNAC6 ST8SIA1 ST8SIA2 ST8SIA3 ST8SIA4 ST8SIA5 ST8SIA6 STAP1 STAR STARD10 STARD3 STARD3NL STARD4 STARD5 STARD6 STAT3 STAT5B STC1 STC2 STK11 STOML1 STOML2 STRA6 STRA8 STRN3 STX12 STX5 STXBP1 SULT2A1 SULT2B1 SUMF1 SURF4 SVIP SYK SYNJ1 SYNJ2 SYP SYT7 TAB2 TACR1 TACR3 TADA3 TAF7 TAFAZZIN TAMM41 TAT TBL1X TBL1XR1 TBX1 TBX2 TBXA2R TBXAS1 TCF21 TEAD2 TECR TESC TEX2 TFAP4 TFPI TFRC TGFB1 TGFB2 TGFB3 TGFBR1 TGFBR2 TGS1 TH THADA THBD THBS1 THEM5 THPO THRAP3 THRSP TIAM2 TICAM1 TICAM2 TIE1 TIMP4 TIPE3 TIRAP TLCD1 TLCD2 TLCD3A TLCD3B TLCD4 TLR2 TLR4 TM6SF2 TM7SF2 TM9SF2 TMEM150A TMEM161A TMEM38B TMEM41B TMEM86B TMEM97 TMF1 TNF TNFAIP3 TNFRSF11A TNFRSF12A TNFRSF1B TNFRSF21 TNFSF11 TNFSF4 TNIP1 TNIP2 TNIP3 TNXB TP53INP1 TP63 TPCN2 TPH2 TPTE TPTE2 TRAF6 TREM2 TRERF1 TRIAP1 TRIB1 TRIB3 TRIM16 TRIM24 TRIM25 TRIM41 TRIM5 TRIM6 TRIM63 TRIM68 TRIP4 TRPC5 TSHB TSKU TSPO TSPO2 TTC39B TTC7A TTC7B TTPA TWF2 TXNIP TXNRD1 TYMS TYR UBA5 UBE2L3 UBE3A UBR5 UCN UCN3 UCP1 UCP2 UCP3 UFL1 UFM1 UFSP2 UGCG UGT1A1 UGT1A9 UGT8 ULK1 UPF1 URI1 USF1 USF2 USP8 UVRAG VAC14 VAPA VCAM1 VDAC1 VDAC2 VDR VIM VLDLR VMP1 VPS11 VPS18 VPS4A VPS4B VPS51 VSTM2A WBP2 WDR45 WDR45B WDR83 WIPI1 WIPI2 WNT10B WNT11 WNT2 WNT3 WNT3A WNT5A WNT5B WNT6 WNT7A WNT7B WNT8A WNT8B WNT9A WNT9B XBP1 XKR4 XKR5 XKR6 XKR7 XKR8 XKR9 XRCC5 XRN1 YAP1 YES1 YJEFN3 YWHAH ZBTB20 ZBTB7A ZC3H12A ZDHHC1 ZDHHC11 ZDHHC11B ZDHHC12 ZDHHC13 ZDHHC14 ZDHHC15 ZDHHC16 ZDHHC17 ZDHHC18 ZDHHC19 ZDHHC2 ZDHHC20 ZDHHC21 ZDHHC22 ZDHHC23 ZDHHC24 ZDHHC3 ZDHHC4 ZDHHC5 ZDHHC6 ZDHHC7 ZDHHC8 ZDHHC9 ZFP36 ZFP36L1 ZFP36L2 ZFYVE1 ZMIZ1 ZNF35 ZNF366 ZNF703 ZPBP2
